Source: Rummagene, which extracts columns of genes from supplementary tables. Genes are given as human symbols even where the study used another organism, and not in the table's order.

Genes (67): AKT1, AKT2, ALK, APC, AR, ATM, BRCA1, BRCA2, BRIP1, CCND3, CCNE1, CDK4, CDK6, CDKN1B, CDKN2A, CHEK2, CTNNB1, DDR2, EGFR, ERBB2, ERBB3, ERCC3, ESR1, FANCA, FGFR1, FLT1, FLT4, FOXA1, GREM1, HDAC2, HOXB13, IGF1R, JAK1, KRAS, MAP2K1, MDM2, MET, MTOR, MYC, NDP, NF1, NOTCH1, NRAS, NRG1, NTRK1, NTRK3, PDGFRA, PDGFRB, PGR, PIK3CA, PMS2, POLD1, POLE, PTCH1, RAD51, RAD51C, RB1, RET, ROS1, SDHA, SDHD, SMAD4, SMARCA4, TP53, TSC1, TSC2, VEGFA
Column: 41467_2023_39139_MOESM4_ESM.xlsx-Fig_4-Unnamed_4

Genes (57): AKT1, AKT2, ALK, APC, AR, ATM, BRCA2, BRIP1, CCND3, CCNE1, CDK4, CDK6, CDKN1B, CDKN2A, CHEK2, CTNNB1, DDR2, EGFR, ERBB2, ERBB3, ESR1, FANCA, FGFR1, FLT1, FLT4, FOXA1, GREM1, HDAC2, IGF1R, JAK1, KRAS, MAP2K1, MDM2, MET, MTOR, MYC, NF1, NOTCH1, NRG1, NTRK1, NTRK3, PDGFRB, PIK3CA, PMS2, POLD1, POLE, RAD51, RB1, RET, ROS1, SDHA, SDHD, SMAD4, TP53, TSC1, TSC2, VEGFA
Column: 41467_2023_39139_MOESM4_ESM.xlsx-Fig_5a-Gene

Genes (31): AKT2, ALK, APC, ATM, BRCA1, CCND3, CCNE1, CDKN1B, CDKN2A, CTNNB1, DDR2, EGFR, ERCC3, HOXB13, KRAS, MTOR, NDP, NF1, NOTCH1, NTRK3, PDGFRA, PDGFRB, PGR, PIK3CA, PMS2, POLD1, POLE, PTCH1, RB1, SMARCA4, TP53
Column: 41467_2023_39139_MOESM4_ESM.xlsx-Fig6-Gene

Genes (37): ABCB1, AKT1, AKT2, AKT3, ARAF, BMPR1A, BRAF, BRCA1, BRCA2, CDK6, CDKN1B, CDKN2A, CHEK1, ERBB2, ERBB3, ERCC3, FOXA1, GNA11, GNAQ, JAK2, JAK3, KDR, MLH1, MRE11, MSH2, NRAS, NRG1, NTRK1, PMS2, POLD1, POLE, RET, RICTOR, RIT1, SMARCA4, SMO, STK11
Column: 41467_2023_39139_MOESM1_ESM.pdf-6-Genes
Caption: JMT101 alone from 1 to 200ug/ml had minimal effect on cell viability (Supplementary Fig **1a**)  Supplementary Information

Genes (37): ALK, APC, AR, BRIP1, CCND1, CCND2, CHEK2, CTNNB1, DDR2, ESR1, FANCA, FBXW7, FGFR1, GREM1, HDAC2, HIF1A, HOXB13, KIT, KRAS, MAP2K1, MAP2K2, MSH6, MTOR, MUTYH, MYC, NTRK2, NTRK3, PALB2, PTCH1, PTEN, RAD51, ROS1, RRM1, SDHA, TP53, TSC1, TSC2
Column: 41467_2023_39139_MOESM1_ESM.pdf-6-Genes_1
Caption: JMT101 alone from 1 to 200ug/ml had minimal effect on cell viability (Supplementary Fig **1a**)  Supplementary Information

Genes (16): ATM, BCL2L11, CDK4, DPYD, EPCAM, FGFR2, FLT4, HRAS, MAPK1, MET, NBN, PDGFRB, RAD51D, RAF1, SDHC, SDHD
Column: 41467_2023_39139_MOESM1_ESM.pdf-7-CCND3
Caption: JMT101 alone from 1 to 200ug/ml had minimal effect on cell viability (Supplementary Fig **1a**)  Supplementary Information

Genes (15): CCNE1, EGFR, FGFR3, IGF1R, JAK1, MDM2, NF1, NOTCH1, PGR, PIK3CA, RAD51C, RB1, SDHB, SMAD4, VEGFA
Column: 41467_2023_39139_MOESM1_ESM.pdf-7-PDGFRA
Caption: JMT101 alone from 1 to 200ug/ml had minimal effect on cell viability (Supplementary Fig **1a**)  Supplementary Information

Paper: PMC10261012
